Source: Rummagene, which extracts columns of genes from supplementary tables. Genes are given as human symbols even where the study used another organism, and not in the table's order.

Genes (5): MTOR, KIAA1217, F2, TWIST1, SCT
Column: antioxidants-08-00041.nxml--Mango_Waste
Caption: the mango agroindustrial waste were evaluated and correlated with their antioxidant and antiproliferative properties. **Table 1**  Total phenolic content, total flavonoid content, and DPPH radical scavenging of the extracts obtained from mango agroindustrial wastePSSCSSKSPTSCTSKTGallic acid

Paper: PMC6406469
